Paper: PMC3905025
Gene lists read by software from the paper's tables and supplementary files (Rummagene). Names were converted to human gene symbols, whatever the organism studied; row order is not kept.

Column: pone.0087475.s007.xlsx-Sheet1-Unnamed_0
Caption: was small and these common transcriptional changes were unique to that treatment (Figure S3, **Table S3**)  List of genes concordantly regulated following treatment with each drug regimen.(XLSX)  Click here for additional data file
Genes (87): G3BP2, CELF1, SARAF, WASHC4, LAMP2, ABI1, ABCC3, MAT2A, CREB1, FBXL4, DELE1, FAM114A2, RPS10, DERL1, SERPINB6, RNF17, NDFIP1, VPS54, RPL38, MTF2, PLXNC1, TRAF3IP3, IPO7, MTMR12, TRAPPC8, ESD, PELI1, ASCC1, RPL7, RPL30, QKI, ZBTB38, CSNK1A1, GPX3, GSTO1, WTAP, CLPX, PABPN1, SFPQ, KMT2E, HPCAL1, STRBP, ZNF44, CTSS, HIPK2, UBE2D4, UBAP2L, MPRIP, MBNL1, IFNGR1, SMARCA5, PSMA6, C11orf58, PACSIN2, SETD3, ARX, ZFAND3, SNX3, HMGB1, PHAX, DHFR, LARP4B, HSPA1A, TNPO1, RAB8B, MARS2, PANK3, GOLPH3, LNPEP, TRIM22, ATP6V1G2, ETS1, MFN2, MOB1A, SKIC3, FAS, EIF4E, MAN1A2, STRN3, KTN1, MARCKS, CALM1, RPL35A, BARD1, RPS14, YY1, THUMPD3

Column: pone.0087475.s007.xlsx-Sheet1-Unnamed_5
Genes (75): DR1, ZBTB18, CORO6, AIPL1, PACSIN2, CELF1, WTAP, SPTSSA, CNNM3, FH, ZNF44, DHX15, KDM6A, ANTXR2, CUL1, NSFL1C, PHIP, KLF7, SCD5, FAM120A, TMPRSS11D, PKMYT1, STRN, PTEN, RPUSD1, SEPTIN7, HAMP, EIF5A, UNC45A, ANAPC7, RBMS1, CPEB4, FANCD2OS, CSNK1A1, UBE2D4, HNRNPA1, MORF4L1, HSPA8, HIPK2, HNRNPA3, DERL1, SRSF1, CSTA, TMEM63A, TBL1XR1, CYP2S1, RAP2C, RAB1A, VAMP7, PDE5A, UBR5, R3HDM1, MIB1, UBE2D3, TNPO1, SRSF5, SGSM2, DLGAP4, RPS7, RIC1, QKI, CDK16, EEF1A1, WDR33, PURA, SRSF8, PCBP2, PYGL, ITGA10, MAPK8, ZNF638, SLC35G1, DELE1, MSI2, TUBA1C

Column: pone.0087475.s007.xlsx-Sheet1-Unnamed_10
Genes (119): HLTF, GRSF1, GLYR1, THRA, MTF2, FBXO15, GALNT1, MPRIP, MARCKSL1, C2orf72, ACTG1, AIPL1, NOCT, CCDC82, SON, DHRS9, POLR1C, ASXL1, SLC25A5, UQCC2, TPT1, UBQLN2, MASP2, SLC35G1, RPS19, EXO5, MACROH2A1, KLK1, RPL27, SYNRG, POLR2C, FKBP3, PPIA, CLTA, WDR1, SEC11A, NCR2, TMBIM4, PPTC7, CAPZB, PACSIN2, DIAPH1, KTN1, WWP1, RASA1, DUSP1, PRDX1, DENR, TET3, UBE2D4, ARID4B, CLIC6, RPS20, RPL37A, TNFRSF11A, RRM2, API5, TCF4, MAN1A2, APOBEC3D, FBP1, ETFA, ACTB, TPM3, YWHAQ, ZBTB47, NAA35, PHACTR4, PHF20, ATP6V1G1, ATP5F1C, TMED2, SGSM2, EIF1AX, CUL1, WSB1, COP1, B4GALT6, MICOS10, VAMP3, TRA2B, RPS10, SMARCE1, SCD5, ZMAT3, MEF2A, ABHD12, DNAH7, PTEN, MDH1, RPLP0, CCT3, SUMO2, ITGA10, STRBP, YY1, EIF3M, VIM, ZNF791, CLNS1A, GNAQ, SRSF1, CYP2S1, FXR1, UBE2N, H3-3B, UBAP2L, NSMCE2, DDIT4, RYBP, RPL18, NDFIP1, NBN, GSK3A, ZFAND3, ATP6V0A1, TMPRSS11D, LARP4B, DPY19L4

Column: pone.0087475.s007.xlsx-Sheet1-Unnamed_16
Genes (106): SCD5, THUMPD3, RBM25, PHIP, DDHD2, LYZ, RAP2C, PURA, MARCKS, USP47, DNAH7, FLT3, STX17, ATP5F1B, PUM2, CFL1, DESI2, RFLNB, CTBP1, FBL, LMBRD1, KTN1, XPO1, DDX3X, SH3KBP1, PICALM, TOP1, SNX18, PTPN6, SRSF1, CAMK2N1, CALU, ATP6V0D1, NEMF, STRBP, TOB1, NDEL1, AKR1A1, PGK1, TXNDC9, SH2B3, PRSS1, RTN4, PHACTR4, LARP4B, FXR1, ROCK2, ZBTB18, PNN, SPPL2A, DLGAP4, ZNF44, PPIA, MAPK8, RIC1, TUBB, FTH1, UBR5, GLRX3, VLDLR, MBNL1, KANSL1L, DIS3L, BAX, PSMA6, TNPO1, USP32, LRRFIP1, CASP2, RAP2B, PSME2, PTMA, TPP1, P2RY4, FAM120A, KLF6, LTA4H, PAPOLA, CLEC7A, KCTD20, POMP, HEATR3, PHB2, ARF1, ESCO1, BBLN, ACAD9, ATAD2B, GOLGA2, NOP56, HNRNPL, MAN1A2, RPS3A, RPS7, AKIRIN2, DELE1, LCOR, RPS10, COX6C, ARPC5, ITPKB, KMT2E, FBXO9, MCFD2, ZFTA, FOXN2

Column: pone.0087475.s007.xlsx-Sheet1-Unnamed_21
Genes (75): ITGB3BP, WDFY1, EMC6, RIC1, ANAPC16, UBE2D3, FTH1, MORF4L2, ATP5F1B, HIPK2, TMPRSS11D, EFCAB14, TNPO1, AZIN1, PACSIN2, MTAP, CCSER2, LPIN2, ITPRIPL2, CTNNB1, PAPOLA, ANKRD28, CSNK1A1, TUBB3, PTBP2, HNRNPK, TRPS1, EPM2A, THUMPD3, TM9SF1, NOP56, ACHE, ETS1, QKI, PDCD10, MORF4L1, PTEN, DESI2, SCD5, C5orf24, PRDX1, PTMA, ELL2, SRSF1, PAIP1, PDHA1, NUP153, ARK2N, STX17, LMBRD1, ZNF281, NFIA, RPL15, CAPZB, TUBB, PCBP2, GLRX3, SFXN4, ZNF44, PURB, ILF3, SMARCC2, ZBTB18, CELF2, MARCKS, KANSL1L, PWWP2A, MAT2A, CDH11, DDX3X, CTBP2, RAB29, ZEB2, GSPT1, ANKRD10
